Paper: PMC12153128 (part 6 of 9)
Gene lists read by software from the paper's tables and supplementary files (Rummagene). Names were converted to human gene symbols, whatever the organism studied; row order is not kept.

Column: 10020_2025_1266_MOESM6_ESM.xlsx-cluster15-genes_no_LOC
Genes (131): HSPA8, SLC2A3, SAP18, SEPTIN6, RGS2, SSH2, DNAJA4, GPBP1, SKAP1, SARAF, CD3G, SUB1, PABPC1, CD69, B2M, PFN1, BCL2A1, DNAJB6, TAP1, IFI16, UBN1, RIPOR2, ARPC1B, PMAIP1, CD37, CACYBP, RPL14, STK17B, KLF13, DOCK10, OAZ1, UBD, GPR183, SAMSN1, DUSP2, SAT1, FNBP1, GIMAP1, GIMAP5, RPL17, RPS15, ARHGDIB, MT-ND3, PTPRE, TPM3, GPSM3, TPT1, BTG1, IFI27L1, SLA, ZC3HAV1, PDE3B, NUDC, CCT2, DDX5, CREM, TAGAP, UBE2B, GPR171, TNFRSF1B, LTB, FYB1, H3-3B, ELF1, CD53, LAPTM5, TUBA4A, BIRC3, COTL1, ODC1, SATB1, CNBP, ETS1, EIF3K, PNRC1, IQCN, LCP2, IFITM1, UBB, RAC2, HSPD1, GMFG, CNOT6L, NUCLEOLIN, H2AZ2, CORO1A, AHSA1, ZC3H10, PARVG, CXCR4, NR4A2, PSTPIP1, NFKB1, MAP1LC3A, PTPRCAP, METRNL, EIF1, HCST, FKBP4, IL2RG, EIF4A1, REL, SRSF5, ANKRD12, SRGN, PTPRC, PSMB8, HSP90AB1, RACK1, LCP1, HSP90AA1, GPX1, CD3D, RPS28, LDHA, TNFAIP3, LIMD2, ARPC2, RPS23, BACH2, MPC1, PSMG4, EZR, COQ10B, PLAC8, CD3E, HSPH1, PSMB9, IL7R, RGS1, SELENOK

Column: 10020_2025_1266_MOESM6_ESM.xlsx-cluster16-gene
Genes (119): ODC1, VWA5A, KIT, ITM2B, PTGS1, KCTD12, GCSAML, IL2RG, TLE3, MAP2K3, PABPC1, ELL2, ANKRD28, MCTP2, FCER1A, RAB27B, DOCK10, IL33R, PELI1, BTG1, HMOX2, HSPA5, ARHGDIB, LCP2, LAPTM5, ANXA1, TENT5A, AHR, AHNAK, TNFAIP8, ERN1, TNFRSF1B, REL, TNFAIP3, SFPQ, TH, TIPARP, TACC1, LAT, CACNA1D, LCP1, MYB, ATF4, LRRFIP1, DDX5, RAPGEF2, TPSB2, FTH1, NIBAN1, CTSC, BIRC3, MXI1, S100A11, SRSF5, ACOX1, DDX3X, ARF6, ANTXR2, LRP12, BASP1, CD53, AMD1, SERPINB1, CD44, SRGN, SDCBP, S100A10, METRNL, NFKB2, NFKBIA, ACSL4, PIP4K2A, TFPI2, FNBP1, REV3L, DUSP6, DENND4A, CBFB, ALDOA, RBM3, SAMSN1, IKZF2, ALOX5AP, CSTB, FCER1G, RGS1, RAB32, NFKBIZ, CSRNP1, LTC4S, JAK1, STXBP5, CREM, CSNK1A1, PTP4A2, TRA2B, EIF5, OTULINL, ADGRE5, RPS6KA3, PSMB9, CDK17, ORAI2, MCL1, EIF1, FTL, RHOH, HNRNPH1, UBB, VIM, CD37, LMNA, NFKB1, MAP3K2, RAC2, VNN2, MCTP1, EXTL3, LITAF

Column: 10020_2025_1266_MOESM6_ESM.xlsx-cluster16-genes_no_LOC
Genes (124): NFKBIA, MXI1, MAP3K2, LRP12, METRNL, BTG1, SERPINB1, TFPI2, GCSAML, ITM2B, LAT, LMNA, HNRNPH1, FOSL2, LITAF, FCER1G, ITPRID2, VNN2, NFKB1, CSRNP1, PSMB9, AMD1, VIM, LTC4S, RGS1, NFKB2, BIRC3, TH, RAPGEF2, RPS6KA3, RAB27B, PIP4K2A, MCTP1, REL, ORAI2, ANXA1, ACSL4, FTH1, IKZF2, RAB32, CD44, NFKBIZ, TNFAIP8, STXBP5, DOCK10, SRGN, TENT5A, UBB, FNBP1, ARHGDIB, DENND4A, BASP1, CBFB, ACOX1, HSPA5, OTULINL, TNFAIP3, AHR, CACNA1D, SRSF5, S100A11, EIF5, REV3L, AKAP13, SDCBP, CREM, PELI1, DDX3X, MCTP2, EXTL3, TIPARP, VWA5A, PTP4A2, IL33R, ATF4, ADGRE5, CD37, AHNAK, RBM3, CSNK1A1, TACC1, LCP1, FCER1A, MAP2K3, CD53, CD46, RHOH, SFPQ, FTL, CTSC, TNFRSF1B, LRRFIP1, ALDOA, PTGS1, ELL2, DDX5, ODC1, TPSB2, DUSP6, MYB, ARF6, KCTD12, KIT, JAK1, HMOX2, ANTXR2, CDK17, TRA2B, YBX3, ANKRD28, IL2RG, S100A10, ERN1, TLE3, LAPTM5, EIF1, RAC2, CSTB, NIBAN1, LCP2, MCL1, PABPC1, ALOX5AP, SAMSN1

Column: 10020_2025_1266_MOESM6_ESM.xlsx-cluster17-gene
Genes (190): CALML4, RALGAPA2, CDH5, LAMA4, KCTD12, NR2F2, PARD6G, TRIB2, TMOD2, ARAP3, APPL2, SEMA6A, PAM, RNF38, TCEA2, LTBP1, NFAT5, MAP4K2, TIMP1, IGFBP5, MDFIC, CLDN11, HOMER3, TFPI, CCDC80, GPM6A, ECSCR, ELK3, FLT4, RALB, TFPI2, KANK3, MGST2, CARD10, SCARF1, ITGA9, ADAM10, PDLIM1, PPFIBP1, TGFB1, GPX1, CTSB, DOCK9, RELN, CTSK, PTN, SEMA3D, LAMP1, NXN, GNG11, TPD52, TSPAN5, CNN3, COL18A1, MAN1A1, DOCK6, ADD3, PROX1, RASSF9, TSPAN18, MARCKSL1, PYGO2, CD9, LMBR1, CALM1, F8, IPO11, CCDC88A, FLNC, REEP3, FABP5, LAYN, MMRN1, TCN2, AK1, TSHZ2, S1PR1, PTPN14, PTX3, RHOJ, LAP3, GYPC, GTF3C1, PEA15, GRB10, FOXO1, ARL4A, PROCR, KHDRBS3, GPSM3, FGL2, MANSC1, RWDD4, WWTR1, RAB11FIP3, ADIRF, APP, FTH1, DAB2, KTN1, CAVIN3, UTRN, ELN, IGFBP7, GALNT1, YES1, NTAN1, PKHD1L1, KLF2, FAM107B, PEAR1, LAMB1, EPHB4, GJA4, SNTB2, NUDT4, THY1, DPYSL3, GOLIM4, MDK, CH25H, ANKRD55, PTPRB, YWHAH, REEP1, KDR, ADGRL4, ETS1, HYAL2, CDC42EP5, MUSTN1, MAGI1, FAM174B, GCNT2, FAM43A, NRP2, CD200, ARRB1, PIP5K1C, RASGRP3, DTX1, KLHL4, SLC38A2, EMP1, EGFL7, BZW1, SYNE2, WNK1, ITGA6, ADGRF5, LAPTM5, MAP1B, S100A10, VAV3, TIPE3, TSPAN14, GJA1, RAB11A, KLHL3, YPEL2, PLSCR4, CCL21, TM4SF1, SMAD1, EHD4, CALCRL, LDLR, NPDC1, PECAM1, NR2F1, IGF1, VIM, SFRP1, GLUL, TIMP2, NOTCH1, RAMP2, AKAP12, CAVIN2, HOXD9, PDLIM4, ANXA2, LMO2, PRKCZ, S100A16, ERG, GLTP, CLEC3B, TPM3, ZEB1

Column: 10020_2025_1266_MOESM6_ESM.xlsx-cluster17-genes_no_LOC
Genes (202): F8, KANK3, CH25H, FTH1, CTSK, FOXO1, ITGA6, LMO2, TSPAN18, WWTR1, VAV3, FXYD6, PAM, TPM3, KCTD12, PECAM1, ELK3, TMOD2, APOA1, S100A10, ADIRF, STAB1, IGF1, CARD10, ERG, SEMA6A, EPHB4, TUBA1A, PIP5K1C, NPDC1, IPO11, IGFBP5, SNTB2, ECSCR, REEP1, PROX1, PEAR1, CNN3, CALCRL, KLHL3, YPEL2, PTN, PKHD1L1, IGFBP7, PLSCR4, TGFB1, GCNT2, PPFIBP1, LMBR1, GPX1, ATP5F1E, RHOJ, GJA4, EHD4, COL18A1, CALML4, ADD3, PARD6G, GTF3C1, NOTCH1, SCARF1, RWDD4, S1PR1, GYPC, ARL4A, PTPN14, APP, KHDRBS3, RELN, CLEC3B, TIPE3, MARCKSL1, LAP3, S100A16, MAGI1, EMP1, DPYSL3, NXN, MANSC1, ELN, BZW1, LAPTM5, MUSTN1, MDFIC, PEA15, CAVIN2, TSPAN5, FGL2, REEP3, MAP4K2, FAM174B, ADGRL4, MT2A, FABP5, GOLIM4, NFAT5, TCEA2, ANKRD55, RASSF9, GLTP, GPSM3, CD200, MAN1A1, CSGALNACT1, GJA1, SMAD1, CAVIN3, UTRN, NTAN1, TFPI, TFPI2, NR2F1, LAYN, TM4SF1, SFRP1, PROCR, TIMP2, FLNC, YES1, NSG1, RALGAPA2, ZEB1, RASGRP3, PTPRB, IFI27L1, TPD52, PRKCZ, WNK1, KLF2, PDLIM4, TSPAN14, RALB, HOMER3, CLU, TBC1D9, RAMP2, CCL21, MAP1B, CALM1, CCDC80, TIMP1, APPL2, DOCK6, VIM, ANXA2, RNF38, ETS1, LDLR, FAM43A, MDK, KLHL4, ARAP3, GRB10, PTX3, SYNE2, CYBA, GNG11, ARRB1, KTN1, DOCK9, EGFL7, CTSB, ADGRF5, SLC38A2, KDR, CD9, TCN2, DAB2, MGST2, HOXD9, TSHZ2, CDH5, TRIB2, GLUL, CCDC88A, YWHAH, PDLIM1, NRP2, CDC42EP5, NR2F2, MMRN1, GPM6A, LAMP1, LTBP1, SEMA3D, NUDT4, LAMA4, THY1, AK1, PYGO2, GALNT1, DTX1, RAB11FIP3, FLT4, ADAM10, FAM107B, ITGA9, AKAP12, LAMB1, CLDN11, HYAL2, RAB11A

Column: 10020_2025_1266_MOESM7_ESM.xlsx-cluster0-gene
Genes (177): DSG2, LAMA3, BMP2, DOK4, HPN, CDS1, SFTPC, SDC4, AGPAT2, NBEAL1, ANXA3, NOL10, CLDN18, SDCBP, FABP5, GLRX5, NPC2, FERMT1, ANO1, GPM6A, EEF1A1, SLC34A2, MATN4, YBX1, HPCAL1, MICAL2, FLRT3, EML4, CXADR, HOMER1, CLDN7, MUC15, AGER, S100G, FBP1, ETV5, LMO7, ELF3, MBIP, LRRFIP1, SFTPB, MME, CGNL1, BICD1, EIF2S3, MAL2, MUC1, ANKRD29, WWC2, KRT18, MIF, ANK3, UTRN, PRR15L, ERRFI1, GSAP, LRRK2, STOX2, SYTL1, ALCAM, WFDC2, GSTA1, FMO2, ANXA1, TACSTD2, TMEM50B, NOXA1, PRSS35, MYOF, PI4KA, EIF2AK4, MGST1, CDO1, VEPH1, TSTD1, ATP1B1, KRT8, PRSS8, PRSS22, SPINT2, RAB25, CTSH, NPNT, SFTPA1, CITED1, SPRY3, NEBL, PODN, EPDR1, PRDX5, S100A10, ASAH1, IRX1, FOXP2, CTSZ, GSTT2B, PKDCC, PTPRF, IRX3, EDN3, CD24, MYH14, DMD, FASN, BMP1, SLC22A31, EEF2, CFI, FRMD3, MITF, ATP5MC2, DRAM1, ARHGEF26, PHLDA1, IRX5, MBOAT1, PPL, SNX4, SLC26A2, TST, MAGI3, SPOCK2, APBB2, MECOM, ANXA2, FGFR2, KRT7, DSTN, FBP2, PON3, SERP1, ACSM3, TMEM238, PRRG1, NKX2-1, LAMP3, SEC14L2, PRRG3, MID1IP1, VMO1, SLC39A8, RACK1, FOXA2, FRRS1L, SLC12A2, TSPAN13, SFTPD, KLF5, ID2, CLDN4, CISH, ZDHHC3, SFTA2, GALNT5, FOXA1, GPRC5A, COL4A4, SLC25A36, MPZL2, SSR2, EPCAM, SYTL2, RASEF, PPP1R9A, TMEM229B, KCNJ2, LAMB3, PLEKHB1, PTPN18, PLCXD1, GOLGA4, CADM1, PEBP4, CD9, CDH1, FAM149A, PDPN

Column: 10020_2025_1266_MOESM7_ESM.xlsx-cluster0-genes_no_LOC
Genes (187): CD9, PPP1R9A, MME, GSTT2B, MIF, CGNL1, ANXA1, NOL10, SULT1A1, MAGI3, PTPN18, ALCAM, CDS1, BMP1, SLC25A36, PRDX5, MPZL2, KCNJ2, EIF2S3, PRSS22, SPINT2, HPN, SERP1, FAM149A, CISH, SFTPD, KLF5, TMEM229B, RASEF, SLC12A2, PLCXD1, TMEM50B, LRRFIP1, HPCAL1, BICD1, RPL27A, TACSTD2, ATP5MC2, MECOM, SDCBP, PKDCC, CLDN7, PPL, KRT19, DSG2, MBIP, MUC1, SLC26A2, CTSZ, STOX2, SSR2, IRX5, FGFR2, MBOAT1, LMO7, SYTL2, CADM1, DDT, TST, MYH14, NPNT, ASAH1, ID2, SLC34A2, SNX4, BCAM, YBX1, FRRS1L, NBEAL1, MICAL2, GNAS, GLRX5, PTPRF, PODN, RAB25, FERMT1, PHLDA1, CLDN18, EML4, AGPAT2, CD24, CDO1, LAMA3, PON3, DOK4, FBP1, CFI, ATP5F1E, IRX3, COL4A4, WWC2, CITED1, GPRC5A, CTSH, AGER, GALNT5, KRT7, PLEKHB1, SYTL1, PDPN, S100A10, ATP1B1, CNN2, SFTPA1, FBP2, IRX1, WFDC2, GSTA1, TSPAN13, MID1IP1, FMO2, ANXA2, CLDN4, NPC2, GPM6A, ZDHHC3, FABP5, NEBL, TMEM238, FOXP2, EPDR1, EEF2, UTRN, SLC39A8, HOMER1, PRR15L, PI4KA, MATN4, GOLGA4, CD46, MITF, EIF2AK4, PRSS35, LRRK2, SPOCK2, PRRG1, SLC22A31, FRMD3, ANO1, SPRY3, ANXA3, PRRG3, DRAM1, LAMP3, ETV5, LAMB3, NKX2-1, APBB2, ELF3, SEC14L2, FLRT3, ANKRD29, SDC4, EEF1A1, ARHGEF26, CXADR, RACK1, FASN, CDH1, S100G, VMO1, IRX2, EPCAM, MYOF, DSTN, NOXA1, KRT18, MUC15, FOXA2, KRT8, PRSS8, DMD, BMP2, FOXA1, ERRFI1, SFTPB, MGST1, EDN3, SFTA2, VEPH1, PEBP4, MAL2, GSAP, SFTPC, ANK3, TSTD1, ACSM3

Column: 10020_2025_1266_MOESM7_ESM.xlsx-cluster1-gene
Genes (131): COL1A1, RNASE4, ITGA8, RBP1, COL13A1, CACNA1D, COL3A1, ABCC9, NPNT, PIEZO2, ELN, NEO1, BGN, EDNRA, EMILIN1, CDKN1C, COL1A2, CAPN6, GNG11, SEPTIN7, PDLIM2, FHL1, PLAC9, IGFBP6, PCDH18, PTPRD, SUMO2, TMEM119, SERF2, TMSB4X, APOE, PMP22, CCDC102B, IL33, TIMP2, ARHGAP20, PCOLCE, MMP16, WASF3, AKAP12, TXNIP, OLFML3, MYH10, EMCN, EVA1B, PKIG, OLFML2A, ISLR, LIMCH1, REM1, FIBIN, GSTM3, COL15A1, PLPP3, VEGFD, MAFB, TNC, LAMA4, MT-ND5, FN1, PLAGL1, LAPTM4A, CAMK2N1, MGP, COL14A1, CCDC80, PPP1R14A, COL5A2, TMEM45A, ROBO2, RUNX1T1, TFPI2, FBLN5, HHIP, LAMC1, FCGRT, SPON1, COL6A3, SPATS2L, PLXDC2, BMP5, COL4A5, LBH, EPHX1, DCN, ADAMTS7, COLEC12, FSTL1, MBNL2, SELENOP, GSN, LOXL1, KCTD12, MEOX2, CFH, RARRES2, SEPTIN11, CALD1, ALDH1A1, PHEX, IGF2, SLIT3, PMEPA1, NID2, SVEP1, PLEKHH2, ABI3BP, CDH11, COL6A1, BMP3, AP2S1, GPC3, PGM5, PCOLCE2, CA3, MAG, MACF1, ECM2, NEXN, CELF2, KIAA0408, VCAN, NUPR1, ZEB2, ROBO1, SLIT2, OGN, COL6A2, TCF21, RIMKLB, DLK1

Column: 10020_2025_1266_MOESM7_ESM.xlsx-cluster1-genes_no_LOC
Genes (136): ITGA8, VCAN, PDLIM2, COL6A3, SPON1, REM1, CAPN6, TXNIP, LY75, RARRES2, GSN, CCDC80, LAMA4, PCDH18, ROBO2, COLEC12, ABCC9, SPATS2L, FSTL1, PLPP3, CCDC102B, PCOLCE, PCOLCE2, EMCN, PIEZO2, NEXN, LAMC1, TMEM119, LOXL1, TNC, GNG11, MT-ND5, BGN, ROBO1, COL13A1, PPP1R14A, PKIG, EVA1B, DCN, COL15A1, RIMKLB, KCTD12, COL6A2, FIBIN, TIMP2, CELF2, AKAP12, CALD1, OGN, TMEM45A, MGP, FCGRT, ECM2, ARHGAP20, COL14A1, BMP5, RUNX1T1, ALDH1A1, IL33, GSTM1, OLFML2A, FHL1, IGFBP6, GPC3, OLFML3, MYH10, TCF21, TACC3, VEGFD, CDH11, SLIT3, BMP3, NID2, ELN, MAG, SEPTIN7, SVEP1, CFH, LIMCH1, SELENOP, EPHX1, CDKN1C, PGM5, CACNA1D, COL6A1, SLIT2, FBLN5, CFHR3, APOE, COL1A2, AP2S1, ABI3BP, FN1, ISLR, PLEKHH2, EDNRA, MAFB, NPNT, LAPTM4A, CA3, SEPTIN11, PMP22, PMEPA1, RBP1, COL3A1, COL1A1, EMILIN1, MMP16, DLK1, TMSB4X, MEOX2, SERF2, COL4A5, NEO1, PTPRD, NUPR1, TFPI2, LBH, CAMK2N1, PLAGL1, RNASE4, PHEX, ADAMTS7, SUMO2, ZEB2, PLXDC2, WASF3, IGF2, PLAC9, HHIP, KIAA0408, GSTM3, MBNL2, COL5A2, MACF1, HOXA7

Column: 10020_2025_1266_MOESM7_ESM.xlsx-cluster2-gene
Genes (230): MDK, CLIC2, SCARF1, GARRE1, ARHGAP29, CCDC85B, FAM110D, DPP4, NREP, DPYSL3, SOX17, TEK, JMJD1C, MRTFB, FSCN1, DTNBP1, REEP3, TNFSF10, ARHGEF3, SMAGP, LMO2, PTPRB, GNAI2, PTPRM, HHEX, PLK2, SPARC, CD34, HDAC7, FRYL, JCAD, EHD4, MVB12A, CTNNB1, UACA, TPM3, TCF4, SHE, MYZAP, TM4SF1, ATP2B1, DHRS3, CAVIN3, SRGN, ADGRL4, CTNND1, STOM, PLEKHA1, NPDC1, LDB2, COL18A1, CYYR1, PAK2, BCL6B, QKI, MAP3K11, CALCRL, PLEKHG1, NCALD, GNG11, SNAP23, ARHGAP18, GGH, CDH5, MAPRE2, ARGLU1, CAV2, ITM2B, CLEC3B, RAPGEF5, RIPOR1, PAM, SPARCL1, PEA15, TXNIP, MBNL2, NRP1, KDR, ILDR2, VIM, CNN3, CLIC1, BTBD7, PLVAP, ZEB1, ITGA2, IFITM3, USHBP1, KITLG, PRDM1, AFF3, SCARB1, ACSL4, SEC14L1, ABCG2, KRT10, HEG1, FAM124B, RGCC, SCHIP1, CDC42EP1, ST8SIA4, HPGD, ACVRL1, ARHGEF15, CREB5, DLL4, AHR, FAM13C, THBD, EDNRB, CLEC2D, USP46, TSPAN18, DLC1, ECSCR, PREX2, CAV1, ELK4, NOTCH1, ARHGAP31, IFNGR1, MEIS2, LIFR, PDGFB, RPS6KA3, MEF2C, RGS3, YES1, N4BP3, SPTBN1, SNRK, GYPC, NEDD4L, ITGA6, EMCN, S1PR1, EGFL7, RAMP2, ENG, RALB, RNF38, LUZP1, ETS1, STMN1, MYO6, COTL1, SSH2, GULP1, ARMCX1, PCDH17, ADGRL2, RASIP1, THSD1, TMOD3, CALM1, FAM43A, ELK3, GASK1B, CORO2B, FOXF1, SH3GLB1, LXN, CLEC14A, JUP, TACC1, TMSB4X, PECAM1, RALGDS, GPIHBP1, SLC2A3, ROBO4, ELMO1, EFR3A, COL15A1, RHOJ, LAPTM5, APP, HSPA12B, PYGO2, VWA5A, FILIP1, CAVIN2, CMTM3, VAT1, RASGRP3, HS2ST1, CDC42EP3, KLF2, PRKCH, NCKAP5, ARAP3, HSPB1, TJP1, FZD4, LPAR6, N4BP1, COL4A1, BAG5, MMRN2, TBX3, HTRA1, EFNA1, SWAP70, SEMA6A, TAMALIN, KIAA1217, IFNAR1, FLI1, ECE1, PALMD, AFAP1L1, PPP2R5A, ERG, ETNK1, RDX, CNKSR3, EPAS1, DOCK9, TIE1, HES2, TM4SF18, TCN2, MSN, ADGRF5, B2M, ITGA5, H2AZ1, HOPX, CLEC1A

Column: 10020_2025_1266_MOESM7_ESM.xlsx-cluster2-genes_no_LOC
Genes (242): N4BP1, ECSCR, CNN3, ZEB1, IFITM1, SH3GLB1, THBD, GNG11, GYPC, TM4SF1, FLI1, TM4SF18, B2M, CALM1, PALM2AKAP2, CYB5R3, GNG2, MMRN2, ARHGEF15, CREB5, NPDC1, AFF3, ELMO1, CDC42EP1, HS2ST1, FAM124B, ITGA5, RGS3, TBX3, SPARC, NCKAP5, TNFSF10, ADGRL2, GULP1, PREX2, FRYL, GPIHBP1, JUP, SCARB1, HSPA12B, PTPRM, ARHGAP18, MSN, SULT1C4, S1PR1, SPARCL1, IFNAR1, ACSL4, STMN1, HHEX, ARHGAP29, ILDR2, MYZAP, PRDM1, YES1, JMJD1C, IFNGR1, CD34, ST8SIA4, ARHGAP31, CLEC2B, CMTM3, MAP3K11, CALCRL, PAK2, COL15A1, EFNA1, AFAP1L1, HOPX, NCALD, TXNIP, PLVAP, TMSB4X, N4BP3, SMAGP, MDK, EDNRB, PLEKHG1, LXN, VAT1, PRKCH, CD36, MEIS2, CDH5, RHOJ, LUZP1, LPAR6, LMO2, ETNK1, USHBP1, ROBO4, CORO2B, SHE, BCL6B, TEK, KITLG, ITGA2, RASGRP3, SLC2A3, CYYR1, CAV2, EHD4, ADGRF5, FOXF1, CAV1, DHRS3, PYGO2, ARGLU1, RDX, HPGD, NOTCH1, ATP2B1, CLEC1A, RALB, MAPRE2, TACC1, STOM, ARHGEF3, NRP1, EFR3A, PPP2R5A, PLEKHA1, RGCC, ACVRL1, EGFL7, RAMP2, ARMCX1, VWA5A, MBNL2, RPS6KA3, RAPGEF5, ITM2B, SAMD9, DPP4, SPTBN1, AHR, APOA1, FILIP1, COL18A1, TMOD3, BAG5, PECAM1, PCDH17, CLIC1, APP, SRGN, SNRK, GASK1B, BTBD7, ADGRL4, SNAP23, COL4A1, CLEC14A, H2AZ1, TCN2, DLL4, ECE1, CAVIN2, PLK2, SWAP70, NREP, HEG1, MAGED2, EPAS1, SEMA6A, DPYSL3, RNF38, UACA, HDAC7, FZD4, JCAD, SCARF1, TCF4, FAM13C, PTPRB, KRT10, FAM110D, PDGFB, CNKSR3, MEF2C, MRTFB, MYO6, HTRA1, ETS1, PEA15, MVB12A, YBX3, ABCG2, CTNND1, TPM3, SOX17, COTL1, DTNBP1, GGH, KIAA1217, ERG, KLF2, LIFR, TJP1, RALGDS, CDC42EP3, TAMALIN, LDB2, TSPAN18, HSPB1, ITGA6, GARRE1, ELK4, GNAI2, NEDD4L, PALMD, PAM, RIPOR1, REEP3, HES2, ARAP3, CLIC2, TIE1, CLEC2D, KDR, DLC1, USP46, ELK3, QKI, RASIP1, CCDC85B, FAM43A, CTNNB1, SEC14L1, SCHIP1, CLEC3B, EMCN, VIM, IFITM3, DOCK9, FSCN1, CAVIN3, THSD1, COL4A2, LAPTM5, ENG, SSH2

Column: 10020_2025_1266_MOESM7_ESM.xlsx-cluster3-gene
Genes (150): PDPN, NEBL, LAMA5, AQP5, EEF1A1, NPNT, TPM4, LIMCH1, ID1, CRLF1, PLCE1, AOX1, GLRX5, MYH14, CLIC5, CCSER2, SNX4, CDH1, EMP2, VEPH1, SPOCK2, MPZL2, ALCAM, TST, TMEM165, MFAP2, SLC1A1, DSC2, LGMN, FBP2, FLRT3, COL4A4, SELENOW, MYOF, PERP, PRSS8, LAMA3, RTKN2, CD59, SLC26A2, SEMA3B, CALM2, MACF1, AMOTL2, EPHX1, KRT7, APLP2, LRRC1, WNK1, EDIL3, IRX1, CGNL1, BCAM, DDX47, AHNAK, LAMB3, EPCAM, LTBP3, KLF5, MYO9A, DTNA, PLEKHB1, BACE2, TSTD1, SEMA6D, VEGFA, YBX1, CADM1, PAWR, ARHGAP28, CAV2, GSAP, TMEM238, PRDX5, MIF, WWC2, SELENBP1, TACSTD2, LOXL3, GPM6A, ANKRD29, DSG2, GSTA1, PRSS22, KRT8, FZD2, GATA6, CLDN18, UTRN, EPDR1, LRRFIP1, GAPDH, GSTT2B, NECTIN3, SSR2, PRSS23, CAV1, GPRC5A, EDN3, S100A11, TSPAN13, TGFB2, CXADR, GJA1, ADM, EPB41L5, ARHGEF26, TPM1, PHLDA1, PPP1R9A, NKX2-1, GLS, KRT18, SPINT2, WFDC2, APBB2, SLC25A36, FRAS1, AGRN, S100A10, SPTBN1, ANXA3, PRDX6, EZR, BSG, BMP2, THBS1, DMD, SEMA3E, NBEAL1, PTGR1, RAB11FIP2, ELOB, PRSS35, FBP1, AGER, FBN2, LMO7, CAVIN2, MGST1, CD24, ID4, ANXA2, COL4A3, ANXA1, MBOAT1, CD9, PTPRF, MYL6, MATN4

Column: 10020_2025_1266_MOESM7_ESM.xlsx-cluster3-genes_no_LOC
Genes (158): RTKN2, NBEAL1, PLCE1, BSG, POGLUT3, BMP2, APLP2, SEMA6D, RAB11FIP2, CDH1, SELENOW, AOX1, ANXA2, AGRN, GLS, PHLDA1, MFAP2, UTRN, CCSER2, NECTIN3, PRDX5, EZR, GSTA1, SEMA3B, LRRC1, TACSTD2, LAMA3, SPOCK2, BCAM, KRT18, TMEM165, SLC25A36, TST, KLF5, LAMA5, TSTD1, CLIC5, MYL6, PRSS22, BACE2, GLRX5, FZD2, GNAS, LAMB3, FBP2, PRSS23, MPZL2, SEMA3E, CRLF1, EDIL3, CAV1, SLC26A2, PTGR1, IDI1, PLEKHB1, APBB2, GSTT2B, PERP, SULT1A1, LRRFIP1, FBN2, TPM1, DDX47, ID4, IRX1, ANKRD29, CAVIN2, FRAS1, LOXL3, SNX4, DSC2, ELOB, GPRC5A, SPINT2, LMO7, ID1, PDPN, S100A11, MYO9A, NPNT, FLRT3, EPB41L5, GSAP, AHNAK, CLDN18, MBOAT1, CADM1, NEBL, ANXA1, PAWR, DMD, ADM, SELENBP1, FBP1, EDN3, CD9, SLC1A1, LIMCH1, SLC44A2, CAV2, TSPAN13, VEPH1, CD24, GAPDH, CNN2, AGER, GJA1, WFDC2, PTPRF, COL4A4, TPM4, GPM6A, ALCAM, CXADR, ARHGAP28, PRSS35, DTNA, KRT8, PRSS8, THBS1, GATA6, CD59, KRT7, CGNL1, PPP1R9A, EPCAM, EEF1A1, DSG2, EPDR1, EMP2, WNK1, ARHGEF26, AMOTL2, S100A10, NKX2-1, VEGFA, AQP5, COL4A3, MGST1, MIF, KRT19, MATN4, EPHX1, WWC2, TMEM238, YBX1, TMT1A, LTBP3, MACF1, TGFB2, CALM2, MYOF, SSR2, MYH14, PRDX6, LGMN, SPTBN1, ANXA3

Column: 10020_2025_1266_MOESM7_ESM.xlsx-cluster4-gene
Genes (122): ITGB1, NR2F1, ROBO2, CREB5, CD44, CD248, COL5A2, KANK1, RERG, CNN3, MLLT3, APP, SEPTIN11, LTBP2, CHN1, ARSB, NET1, TMEM45A, MAP2, TRERF1, LHFPL2, ENG, PCOLCE, THBS1, RUNX1T1, SEMA3C, TBX3, F2R, SEMA3D, ACTA2, PID1, ANTXR2, LUZP2, MYH11, SERPINI1, MDK, COL28A1, PDLIM1, EDNRA, GLIPR2, TMEM123, EDIL3, ZFPM2, PCSK5, ANTXR1, VIM, COL6A1, FLRT2, SDC2, TAGLN, CTHRC1, CDH13, NES, PDLIM3, ADGRG6, ACTN1, DZIP1, MPDZ, CDH11, TBX4, UACA, RYR2, ISM1, CADM1, JUNB, BGN, ZEB2, TGFB2, COL4A1, SEPTIN7, GPM6B, HSP90AB1, TGFBI, ENAH, MAG, SKIL, CHD6, NDNF, GNB4, NFIA, SEMA5A, RGS2, MFAP5, WIF1, ITGA9, COL12A1, GPC6, RIMKLB, TBX5, CLDN11, LRP4, TGFBR3, NR4A1, TUSC3, WNT11, ROBO1, DCN, PPIC, GPC4, MAP1B, COLEC11, RBP1, NOTUM, TSPAN6, MXRA8, ABI3BP, SERPINE2, EPB41L3, SPRY1, SEPTIN9, EFEMP1, PDGFRA, TAF1D, ANXA6, LPP, IGF2, FSTL1, CALD1, PLAC9, PROS1, EVA1B, ETV1

Column: 10020_2025_1266_MOESM7_ESM.xlsx-cluster4-genes_no_LOC
Genes (127): CTHRC1, COL5A2, NR2F1, ENAH, ITGB1, HMGB1, DCN, MDK, WNT11, MLLT3, NOTUM, NES, NFIA, SEMA3C, ROBO1, MAP2, ADGRG6, TBX3, TRERF1, PID1, CDH11, MFAP5, EVA1B, SEMA3D, EDNRA, MPDZ, EDIL3, RGS2, HSP90AB1, LPP, LHFPL2, RBFOX2, PDLIM3, JUNB, APP, GLIPR2, ACTA2, TAF1D, EPB41L3, ZEB2, TMEM45A, ZFPM2, TAGLN, TGFBR3, SPRY1, CNN3, LTBP2, WIF1, ETV1, TBX5, SDC2, COL6A1, COL4A1, PDGFRA, TUSC3, RBP1, SERPINE2, MAG, FSTL1, ITGA9, BGN, FLRT2, ENG, ANTXR2, SEPTIN9, CREB5, ANXA6, CHD6, MXRA8, UACA, TGFBI, ABI3BP, ACTN1, CD248, ROBO2, PCSK5, GPM6B, CDH13, NET1, LUZP2, VIM, RUNX1T1, RIMKLB, SEMA5A, EFEMP1, LY75, COL12A1, CALD1, MYH11, TBX4, SKIL, SEPTIN7, DST, PCOLCE, SERPINI1, RYR2, PDLIM1, THBS1, GPC4, GPC6, DZIP1, COL28A1, NR4A1, KANK1, SEPTIN11, TUBA1A, COLEC11, PPIC, LRP4, CLDN11, CD44, PLAC9, NDNF, PROS1, MAP1B, ISM1, IGF2, TGFB2, F2R, CHN1, TMEM123, RERG, ANTXR1, TSPAN6, GNB4, ARSB, CADM1

Column: 10020_2025_1266_MOESM7_ESM.xlsx-cluster5-gene
Genes (84): CDH6, PEAR1, GUCY1B1, ARHGAP42, LGALS1, RARRES2, FAT1, MEST, GJC1, MFGE8, TIMP1, SEPTIN4, PLN, COXFA4L2, COL6A1, GLIPR2, HEYL, BGN, ITIH5, SLC25A3, PCDH18, HK1, PEAK1, PPP1R12A, CALD1, PKIG, IGFBP7, MYL6, COL4A1, ZEB2, REM1, CCDC3, PTEN, CPE, MEF2C, TPM1, AFAP1L2, PRKG1, MGP, MGST3, PDE5A, CST3, NOTCH3, ISYNA1, FLNA, RAMP1, GUCY1A1, F2R, PPP1R14A, PMEPA1, TAGLN, LIMS1, IL6R, FAM162B, SEPTIN7, SEMA5A, ANTXR1, RGS7BP, ACTA2, LHFPL6, ITGB1, MYLK, AXL, CALM1, NCKAP5, ARPC1A, SLC2A3, RASL12, WFDC1, NR2F1, RGS5, ACTN1, TPM2, KCNJ8, SDC2, ITGA1, ARHGDIB, FAM107B, LAMA4, APOE, MYH11, EIF1, DES, HIBADH

Column: 10020_2025_1266_MOESM7_ESM.xlsx-cluster5-genes_no_LOC
Genes (88): NR2F1, IGFBP7, GUCY1A1, SEPTIN7, IL6R, PEAK1, ZEB2, MYL6, PRKG1, MYLK, COL6A1, RGS5, PDE5A, MEST, SLC2A3, MGST3, GLIPR2, CALD1, NOTCH3, HK1, RGS7BP, FAM107B, MAP3K20, ACTA2, ARHGAP42, SEPTIN4, PEAR1, EIF1, COL4A2, PLN, TAGLN, SDC2, TPM2, CALM1, MFGE8, WFDC1, COXFA4L2, LHFPL6, ARPC1A, PTEN, MGP, ITGA1, ITIH5, PKIG, PPP1R14A, ACTN1, HIBADH, CST3, LIMS1, KCNJ8, FLNA, COL4A1, DES, NCKAP5, CPE, GUCY1B1, MEF2C, RASL12, GJC1, RAMP1, FAT1, RARRES2, LGALS1, PMEPA1, REM1, SEMA5A, SLC25A3, LAMA4, APOE, PCDH18, ITGB1, TPM1, AFAP1L2, F2R, CRIM1, ARHGDIB, COX4I2, HEYL, BGN, PPP1R12A, ISYNA1, MYH11, AXL, CDH6, FAM162B, CCDC3, TIMP1, ANTXR1

Column: 10020_2025_1266_MOESM7_ESM.xlsx-cluster6-gene
Genes (117): TPT1, BACH1, CXADR, SOX2, WFDC2, PARD6B, PLPP2, CFI, MME, S100A2, SAT1, RAB32, ACTG1, ITPKC, MAL2, MANF, TSPAN13, PTN, DMD, BTG1, TSTD1, SERP1, ELAPOR1, CTSC, TXN, SFTPB, MGST1, ALCAM, EPCAM, HERPUD1, SPINT2, GPRC5A, AVPI1, LMNA, C3, GSTT2B, BZW2, SFTPD, SCGB3A2, TNFRSF12A, PERP, EDN1, DSTN, ARID5B, MPZL2, KLF5, ETS2, STK17A, KRT7, ANXA2, PDZK1IP1, CDH1, DSP, BMP3, NIBAN1, SDC4, DDX5, RAMP1, ATP13A3, ADGRG6, KCNK1, ATP6V1C2, SELENOS, CDO1, IFRD1, CD24, PRDX1, PTPN13, ALAS1, PTGR1, PRDX6, LY96, MET, ELF3, CCN1, CLDN10, LYPD1, TFF3, PON3, CRISP3, FOXA1, IQGAP2, FMO2, OCLN, SRSF5, BZW1, S100A11, LMO7, LTA4H, NEDD4L, NPC2, LGALS3, KRT8, VMO1, TACSTD2, YOD1, EMB, PRRG4, XBP1, ANXA1, ARG2, CD9, TST, FXYD3, HSPA5, CLDN1, NOL10, KRT18, EHF, CLDN4, GMNN, ATF3, CLDN7, FER1L6, REL, MUC1, EZR

Column: 10020_2025_1266_MOESM7_ESM.xlsx-cluster6-genes_no_LOC
Genes (125): PTGR1, SAT1, CLDN10, PPP1R14C, ANXA1, CDO1, PERP, EHF, BMP3, ATF3, TACSTD2, ETS2, CD9, SRSF5, CXADR, MET, ALCAM, CRISP3, TPT1, NPC2, PTN, CLDN7, ALAS1, S100A2, PRRG4, ELF3, CTSC, SERP1, CD24, EPCAM, MAL2, WFDC2, STK17A, PDZK1IP1, NEDD4L, SOX2, LMNA, FMO2, ACTG1, CES1, TSTD1, LY96, LYPD1, EMB, BZW2, OCLN, FER1L6, DMD, KLF5, SPINT2, GSTT2B, TXN, ITPKC, KCNK1, SCGB3A2, VMO1, ARID5B, HSPA5, REL, LGALS3, DSTN, MANF, SELENOK, CDH1, TFF3, SCGB2A2, MPZL2, IFRD1, EDN1, EZR, NIBAN1, XBP1, SFTPB, ARG2, GMNN, CLDN4, KRT7, NOL10, ANXA2, BACH1, LMO7, SELENOS, ATP13A3, S100A11, CFI, TST, C3, MGST1, HERPUD1, ELAPOR1, PLPP2, IQGAP2, PTPN13, CLDN1, LTA4H, CCN1, CXCL17, FXYD3, FOXA1, CLU, KRT18, BZW1, PARD6B, BTG1, PRDX6, ATP6V1C2, RAB32, KRT8, TSPAN13, MUC1, SFTPD, MME, PON3, AVPI1, DSP, TNFRSF12A, DDX5, GPRC5A, SDC4, YOD1, KRT19, ADGRG6, PRDX1, TMT1A, RAMP1

Column: 10020_2025_1266_MOESM7_ESM.xlsx-cluster7-gene
Genes (41): NFE2, SLC25A39, EPB41, UROD, DMTN, TRIM10, TUBA4A, ALAS2, CHAC2, EPB42, HBM, TENT5C, UBE2C, SOX6, BPGM, BLVRB, CDKN2D, DUSP26, HBQ1, AHSP, IFRD2, HEMGN, GPX1, NCOA4, TRAK2, RCBTB1, GABARAPL2, MARCHF2, TMCC2, RHAG, TRIM58, FECH, FBXO9, UCP2, HMBS, XPO7, CCRL2, R3HDM4, FXYD3, SLC22A1, PRXL2A

Column: 10020_2025_1266_MOESM7_ESM.xlsx-cluster7-genes_no_LOC
Genes (48): BLVRB, CCRL2, TMCC2, SOX6, ISCA1, PRXL2A, HMBS, UBE2C, FECH, TRAK2, UCP2, ALAS2, HBQ1, ABCC1, MARCHF2, CDKN2D, BPGM, R3HDM4, SLC22A1, DUSP26, EPB42, FXYD3, HBA1, TUBA4A, IFRD2, RHAG, APOL3, HBB, HEMGN, XPO7, TENT5C, UROD, NFE2, FBXO9, SLC25A39, GPX1, NCOA4, EPB41, DMTN, TRIM58, CHAC2, CA2, GABARAPL2, TRIM10, RCBTB1, HBM, AHSP, ATP5IF1

Column: 10020_2025_1266_MOESM7_ESM.xlsx-cluster8-gene
Genes (99): PDLIM3, EDNRA, SLMAP, KCNMB1, CCN1, IGF2, ELN, WNT11, FLNA, COL6A1, ISM1, ACTN1, SEMA3C, FHL1, TMEM47, FILIP1L, PPIC, SH3BGR, SPARCL1, MYLK, MGST3, MYOCD, COL14A1, RASL12, LPP, PRDM6, GPC6, CPED1, MYH11, RIMS1, KCNJ8, DES, SBSPON, MSRB3, SCUBE1, SLC25A3, GREM1, CNN1, SYNE1, TBX4, SDC2, WFDC1, TPM2, MXRA7, JAZF1, ADAMTS5, PLN, WNT2, SOSTDC1, MAP1B, DCN, NOTUM, ID2, PMEPA1, UQCRH, SYNPO2, NET1, MYL6, GPM6B, MYLIP, PPP1R12A, NR4A1, SKIL, DSTN, NFIA, DHRS3, CLDN11, TPM1, THBS1, ANTXR1, PDLIM7, ACTG2, ITGA9, ACTA2, PGM5, CALD1, IRAG1, FGF18, ABI3BP, HHIP, ADGRG6, CRYAB, PPP1R14A, ATP2A2, TGFBR3, ENAH, LTBP1, TGFBI, FLRT2, ABCC9, ID4, CKB, FOS, OGN, IGFBP5, SERPINE2, SH3PXD2A, NEXN, TAGLN

Column: 10020_2025_1266_MOESM7_ESM.xlsx-cluster8-genes_no_LOC
Genes (103): EDNRA, FLRT2, ID4, ACTG2, FILIP1L, LTBP1, MYH11, ELN, SH3PXD2A, DST, ACTA2, RASL12, CLDN11, FOS, ABI3BP, MYLIP, SYNE1, SLMAP, SDC2, CALD1, FHL1, DSTN, MYL6, PRDM6, NOTUM, ATP2A2, CCN1, MXRA7, ADGRG6, FLNA, RBFOX2, DCN, GREM1, ITGA9, THBS1, CKB, COL14A1, TPM2, PPIC, SLC25A3, GPC6, GPM6B, MGST3, ENAH, ABCC9, MYOCD, TBX4, ADAMTS5, SBSPON, DES, COL6A1, SYNPO2, KCNMB1, ANTXR1, TPM1, JAZF1, ISM1, CNN1, WNT2, SEMA3C, RIMS1, MSRB3, NFIA, HHIP, NEXN, IGFBP5, PDLIM7, TGFBR3, PMEPA1, SERPINE2, SPARCL1, LPP, IRAG1, PLN, KCNJ8, CRYAB, TMEM47, SCUBE1, PDLIM3, UQCRH, PGM5, CPED1, SH3BGR, WNT11, OGN, PPP1R12A, TUBB2A, WFDC1, NR4A1, MYLK, ACTN1, DHRS3, ID2, MAP1B, PALLD, NET1, FGF18, SKIL, TAGLN, PPP1R14A, IGF2, TGFBI, SOSTDC1

Column: 10020_2025_1266_MOESM7_ESM.xlsx-cluster9-gene
Genes (111): SPARC, DCN, MAP1B, GSN, SELENOP, MEST, CPE, IGFBP6, PLAC9, DKK3, SFRP1, RBP4, PRDX4, ECM2, FNDC1, COL6A2, DLK1, RABAC1, COL1A2, KCTD12, C1QTNF7, COL6A1, ANTXR1, GLIPR2, LAPTM4A, P4HA2, TFPI2, TIMP1, DAB2, BOC, EMP3, KDELR3, THY1, ASPN, TENT5A, MFAP5, EDNRA, GPX7, PCOLCE, BGN, MGP, PTN, OLFML3, COL5A2, RRBP1, COL14A1, PRRX2, LOX, COL6A3, CAPN6, FBN1, GLT8D2, RCN1, TCF21, RCN3, LGALS1, AKAP12, MFAP2, CST3, SERPINF1, LHFPL6, GPC3, MMP23B, FKBP11, FKBP7, COLEC12, PMEPA1, FBLN5, MDK, COL3A1, PLPP3, VIM, ZEB2, ELN, PLPP1, FBLN1, RBP1, MXRA8, LUM, RARRES2, HTRA1, LRRC17, OAF, CDH11, PLXDC2, MYOC, CCDC80, COL1A1, PDGFRL, TIMP2, PRRX1, PPIB, FN1, NUCB1, EGFL6, KLF2, CD63, NUPR1, FCGRT, PDGFRA, IL11RA, FSTL1, SERPING1, APOE, RUNX1T1, SGCD, FKBP10, VCAN, OGN, CA3, ITIH5

Column: 10020_2025_1266_MOESM7_ESM.xlsx-cluster9-genes_no_LOC
Genes (112): SGCD, TIMP2, MXRA8, FBLN1, PCOLCE, ASPN, MDK, MEST, MAP1B, LGALS1, FKBP11, TCF21, IL11RA, COL6A1, VCAN, SELENOP, COL6A2, MFAP2, ZEB2, PDGFRA, C1R, CDH11, PDGFRL, TIMP1, RCN3, COL1A1, FSTL1, CD63, PMEPA1, FCGRT, GLT8D2, OAF, LOX, PRRX1, THY1, COL14A1, LAPTM4A, RBP1, BGN, ELN, PPIB, NUPR1, VIM, BOC, FKBP10, PLAC9, KCTD12, FKBP7, OLFML3, SPARC, SERPINF1, CPE, RUNX1T1, EGFL6, HTRA1, RABAC1, SFRP1, MYOC, FBLN5, PRDX4, ECM2, DKK3, MMP23B, CST3, P4HA2, GSN, PLPP3, GPX7, FNDC1, COL5A2, KLF2, APOE, PTN, MFAP5, ANTXR1, DCN, PLPP1, KDELR3, GLIPR2, RARRES2, FBN1, SERPING1, COL3A1, C1QTNF7, COL1A2, PRRX2, CCDC80, DAB2, PLXDC2, LUM, COL6A3, GPC3, EDNRA, TENT5A, EMP3, MGP, NUCB1, RRBP1, DLK1, ITIH5, TFPI2, RCN1, LRRC17, LHFPL6, IGFBP6, RBP4, OGN, COLEC12, CAPN6, FN1, CA3, AKAP12

Column: 10020_2025_1266_MOESM7_ESM.xlsx-cluster10-gene
Genes (150): KCTD12, NFKBIZ, CORO1A, BAZ1A, ST8SIA4, IL2RG, CDKN1A, AIF1, BASP1, CYTH1, GMFG, ANXA1, PTP4A2, EIF4A1, ALOX5AP, TNFAIP8, GPX1, PSTPIP1, NFKB1, ARPC3, PTGER4, IRF8, TLR2, SRSF5, CSRNP1, EIF5, CD44, HSPH1, IL6R, LCP1, APBB1IP, ADGRE5, PABPC1, LYN, EMP3, NFKBIA, CTSS, CYRIB, ODC1, NRROS, HSPA5, CD86, CSTB, DUSP6, PMAIP1, FTH1, INPP5D, RAC2, STK10, CFD, SAMSN1, FERMT3, HCLS1, NLRP3, UGCG, SAT1, RGS1, NFKB2, BCL2A1, WAS, TYROBP, CD53, IL1A, PLBD1, FCER1G, ZC3H12C, FKBP5, LAT2, H3-3B, RGS10, PSAP, DUSP2, NOCT, ARPC1B, CREM, CYBB, HERPUD1, TIPARP, MAN2B1, DOCK10, CD83, ATP6V1E1, CKB, RAB32, CXCL16, ATP2B1, PTPN18, NIBAN1, DOCK2, PARVG, BTG1, DENND4A, TNFAIP3, FNBP1, FTL, OAZ1, ARPC2, CXCL8, EIF1, EFHD2, UCP2, LITAF, NFKBID, SPI1, MCL1, EMILIN2, CAPG, SDCBP, C5AR1, MAPKAPK2, MAPK6, TNIP1, PIK3AP1, ARHGDIB, LCP2, MAP2K3, MAP3K2, RASGEF1B, PSMB9, BIRC3, METRNL, SERPINB1, FYB1, SOAT1, CD37, CD74, B2M, ACSL4, PTPRC, LAPTM5, PTPRE, PKIB, JPT1, GPR183, COTL1, TNFRSF1B, EDEM1, SRGN, CMTM7, LTC4S, PLEK, DDIT4, NAAA, TENT5A, SLC2A6, RAP1B, PLAUR, PACSIN2, REL, CTSC
